Paper: PMC4973331
Source: Rummagene, which extracts columns of genes from supplementary tables. Genes are given as human symbols even where the study used another organism, and not in the table's order.

Column: cr201678a.nxml--Gene_name
Caption: was caspase-8, supporting the notion that Plk3 participates in signaling downstream of the DISC (**Table 1**)  Interactome of exogenous Plk3 obtained from SILACACAD9CDC73ITPR1IGF2BP2PLK3CASP8FAF2AURKA; AURKCSSBP1TRAF7HUWE1
Genes (10): ACAD9, CASP8, CDC73, FAF2, HUWE1, IGF2BP2, ITPR1, PLK3, SSBP1, TRAF7

Column: cr201678x8.xlsx-proteinGroups-Unnamed_6
Caption: Mass spectrometric analysis of the interactome of exogenous Plk3 obtained from SILAC  Click here for additional data file
Genes (1087): AAR2, AARS1, ABCD3, ABCE1, ABCF1, ABCF2, ABCF3, ABT1, ACACA, ACAD9, ACOT9, ACP1, ACSL3, ACTN1, AFG2A, AFG3L2, AGL, AGO1, AGO3, AGPS, AHCTF1, AHCY, AHNAK, AHSA1, AIFM1, AIMP1, AIMP2, AIP, AKAP8L, AKR1C1, ALDH18A1, ALDOA, ALDOC, ALG1, ALG5, ALYREF, ANAPC7, ANKRD28, ANPEP, ANXA1, ANXA10, ANXA3, ANXA5, ANXA7, AP1G1, AP1M1, AP2A1, AP2M1, AP2S1, AP3B1, AP3D1, AP3S1, APEH, APEX1, ARF4, ARF5, ARF6, ARID1A, ARID1B, ARL1, ARMC6, ARMCX2, ARPC5L, ASCC3, ASNS, ASPH, ATAD1, ATAD3A, ATL3, ATP1A1, ATP2A2, ATP2B1, ATP5F1A, ATP5F1B, ATP5F1C, ATP5MG, ATP6V1A, ATP6V1H, ATPAF2, ATXN10, ATXN2L, AURKB, AZGP1, BAG2, BAG4, BAG6, BAZ1B, BCAS2, BMS1, BTF3, BUB3, BUD31, BZW2, C1QBP, C8orf33, CACYBP, CAD, CALCOCO2, CAND1, CANX, CAPN1, CAPN2, CAPNS1, CAPRIN1, CARM1, CARS1, CASP8, CAV1, CAVIN1, CBR1, CBX3, CCAR2, CCT2, CCT3, CCT4, CCT5, CCT6A, CCT7, CCT8, CDC40, CDC42, CDC45, CDC5L, CDC73, CDCA8, CDIPT, CDK2, CDK5, CENPM, CFL1, CHCHD3, CHERP, CHLSN, CIAO1, CIAPIN1, CKAP4, CKB, CLTC, CMAS, CNBP, CNP, COL5A1, COL8A1, COLGALT1, COPA, COPB1, COPB2, COPE, COPS3, COPS4, COTL1, COXFA4, CPEB4, CPS1, CPT1A, CRKL, CRTAP, CSE1L, CSTB, CSTF1, CTBP2, CTPS1, CTSD, CTSZ, CUL1, CUL2, CUL4A, CWC22, CYB5R3, CYC1, DAP3, DARS1, DCTPP1, DCXR, DDB1, DDOST, DDX1, DDX20, DDX23, DDX24, DDX41, DDX51, DDX52, DDX54, DDX6, DEK, DHCR7, DHRS7B, DHX15, DHX29, DHX30, DHX37, DHX38, DHX40, DHX8, DHX9, DIAPH3, DIMT1, DIS3, DNAAF5, DNAJA2, DNAJA3, DNAJB11, DNAJC10, DNAJC11, DNAJC9, DNM1L, DPF2, DPM1, DPYSL2, DSG1, DSG2, DST, DSTN, DTYMK, DUSP23, DUT, EDIL3, EEF1D, EEF1G, EEF2, EFHD2, EGFR, EHD2, EHD4, EIF2A, EIF2AK2, EIF2B1, EIF2B2, EIF2B5, EIF2S1, EIF2S2, EIF3D, EIF3F, EIF3L, EIF3M, EIF4A1, EIF4A3, EIF4E, ELAC2, ELAVL1, ELOB, ELOC, EMC1, ENO1, EPPK1, EPRS1, ERAL1, ERCC2, ERGIC1, ESF1, ESYT1, ESYT2, ETF1, EWSR1, EXOC4, EXOSC10, EXOSC2, EXOSC3, EXOSC4, EXOSC5, EXOSC6, EXOSC7, EXOSC9, FAF2, FAM120A, FAM168A, FANCI, FAR1, FARSB, FASN, FASTKD2, FASTKD4, FASTKD5, FAU, FBLL1, FBXO22, FDPS, FEN1, FKBP9, FLNC, FMNL2, FN3KRP, FNDC3B, FRG1, FTSJ1, FUBP3, FUS, FXR2, G3BP2, G6PD, GADD45GIP1, GALNT2, GANAB, GAPDH, GAPVD1, GART, GBE1, GCLM, GEMIN4, GEMIN5, GET3, GFPT1, GIPC1, GLS, GMPPA, GMPS, GNE, GNL3, GNL3L, GOLGA2, GOLPH3, GPI, GPRC5A, GRN, GRPEL1, GSTP1, GTF2I, GTF3C2, GTF3C3, GTF3C4, GTF3C5, GTPBP1, H1-0, H1-1, H1-10, H1-2, H1-4, H1-5, H3-7, HACD3, HACL2, HADH, HADHB, HAX1, HELLS, HERC5, HNRNPA0, HNRNPA2B1, HNRNPA3, HNRNPAB, HNRNPC, HNRNPD, HNRNPDL, HNRNPF, HNRNPH1, HNRNPH2, HNRNPH3, HNRNPK, HNRNPL, HNRNPUL1, HP1BP3, HSD17B10, HSD17B12, HSD17B4, HSDL2, HSP90AB1, HSPA4L, HSPA5, HSPA8, HSPA9, HSPD1, HSPG2, HSPH1, HTATIP2, HUWE1, HYOU1, IARS2, IDH3B, IDI1, IFI16, IFI44, IGF2BP1, IGF2BP2, IGF2BP3, IGHMBP2, ILF2, ILF3, ILK, IMMT, IMPA2, IMPDH2, INPP5K, IPO11, IPO4, IPO5, IPO7, IPO8, IPO9, IQGAP1, ISG15, ITGB1, ITPR1, ITPR3, ITPRIP, IVNS1ABP, KANK2, KARS1, KCTD12, KCTD6, KHDRBS1, KHDRBS3, KHSRP, KIF11, KIF14, KIF2A, KIF2C, KIFC1, KLHDC10, KLHL22, KPNA1, KPNB1, KRI1, KRT2, LANCL1, LARP1, LARP7, LARS1, LAS1L, LBR, LDHA, LDHB, LGALS3BP, LIMS1, LONP1, LOX, LOXL2, LPP, LRPPRC, LRRC40, LRRC59, LSM12, LSM8, LYAR, MACROH2A1, MAGED2, MAGOHB, MAGT1, MAP2K3, MAP4, MAP7D3, MAPK1, MAT2A, MAT2B, MCM2, MCM4, MCM5, MCM6, MCM7, MCU, MDH2, MDN1, MED23, MEMO1, MFAP1, MGST1, MIF, MKI67, MMS19, MOCS2, MOV10, MRPL1, MRPL11, MRPL13, MRPL14, MRPL15, MRPL16, MRPL17, MRPL18, MRPL19, MRPL2, MRPL20, MRPL21, MRPL22, MRPL23, MRPL24, MRPL27, MRPL3, MRPL32, MRPL37, MRPL38, MRPL39, MRPL4, MRPL41, MRPL43, MRPL44, MRPL45, MRPL46, MRPL48, MRPL49, MRPL50, MRPL9, MRPS10, MRPS11, MRPS12, MRPS14, MRPS16, MRPS17, MRPS18B, MRPS2, MRPS22, MRPS23, MRPS24, MRPS25, MRPS26, MRPS27, MRPS28, MRPS30, MRPS31, MRPS33, MRPS34, MRPS35, MRPS6, MRPS7, MRPS9, MSH2, MSH3, MTA2, MTCH2, MTERF3, MTFP1, MTHFD1, MTHFD1L, MTOR, MTPAP, MTREX, MTRR, MVP, MYADM, MYBBP1A, MYH10, MYH14, MYH9, MYL6B, MYL9, MYO18A, MYO5A, MYO5C, NACA, NAP1L1, NAPA, NARS1, NAT10, NAV1, NCAM2, NCAPD2, NCAPG, NCAPG2, NCAPH, NCBP1, NCKAP1, NCLN, NDUFA10, NDUFA9, NEK7, NES, NF1, NF2, NIBAN2, NME1, NOC3L, NOL9, NONO, NOSIP, NPM3, NRDC, NSF, NSUN2, NTMT1, NUCLEOLIN, NUDT1, NUDT16L1, NUDT21, NUFIP2, NUP107, NUP133, NUP155, NUP160, NUP188, NUP205, NUP210, NUP85, NUP88, NUP93, NXF1, OGDH, OGT, OPA1, OXSR1, P3H1, P4HA1, P4HB, PABPC1, PABPC4, PABPN1, PACSIN3, PAICS, PALLD, PARP1, PAXBP1, PBRM1, PC, PCBP1, PCBP2, PCID2, PCMT1, PCNA, PDCD2L, PDCD6, PDE12, PDE3A, PDHB, PDIA3, PDIA4, PDIA6, PDLIM7, PDS5A, PFAS, PFKL, PFKM, PFKP, PFN2, PGAM5, PGM3, PHB2, PHF5A, PHKB, PIK3R4, PLAA, PLEC, PLEKHG3, PLK1, PLK3, PLOD1, PLOD2, PLOD3, PLRG1, PLS3, PMPCB, PNN, PNP, PNPT1, POFUT2, POLD1, POLD2, POLDIP2, POLR1A, POLR1B, POLR1C, POLR1E, POLR1G, POLR2A, POLR2B, POLR2C, POLR2E, POLR2G, POLR2H, POLRMT, POP1, POTEI, PPA1, PPAN, PPIB, PPIL3, PPM1B, PPP1CB, PPP2R1A, PPP2R2A, PPP6C, PPP6R3, PRDX1, PRDX2, PRDX3, PRDX4, PRDX6, PRKACB, PRKAG1, PRKCSH, PRKRA, PRMT5, PRPF19, PRPF3, PRPF31, PRPF39, PRPF4, PRPF6, PRPF8, PSIP1, PSMA3, PSMA4, PSMA5, PSMA6, PSMC1, PSMC2, PSMC3, PSMC4, PSMC5, PSMC6, PSMD1, PSMD11, PSMD12, PSMD14, PSMD3, PSMD5, PSMD6, PSMD7, PSMG3, PSPC1, PTBP1, PTBP3, PTCD3, PTDSS1, PTGES2, PTPMT1, PUF60, PUM1, PURA, PURB, PWP1, PYCR3, PYGL, RAB32, RAB34, RABGGTB, RACK1, RAD21, RAD50, RAE1, RALY, RAMAC, RAN, RANBP6, RANGAP1, RARS1, RBBP4, RBM15, RBM15B, RBM17, RBM22, RBM25, RBM34, RBM45, RBM5, RBM6, RBM7, RBMX, RC3H2, RCC1L, RCC2, RCHY1, RDH11, RFC2, RFC3, RFC4, RFC5, RHEB, RIC8A, RIOK2, RNH1, RNMT, RO60, RPA1, RPA2, RPL10, RPL10A, RPL11, RPL13, RPL14, RPL15, RPL17, RPL18, RPL18A, RPL19, RPL21, RPL22, RPL23, RPL23A, RPL24, RPL26L1, RPL27, RPL28, RPL29, RPL30, RPL31, RPL32, RPL34, RPL35A, RPL36, RPL36AL, RPL37A, RPL38, RPL4, RPL5, RPL6, RPL8, RPL9, RPLP2, RPN1, RPN2, RPP30, RPS11, RPS13, RPS14, RPS15, RPS16, RPS18, RPS19, RPS19BP1, RPS20, RPS23, RPS24, RPS25, RPS27, RPS27L, RPS3, RPS3A, RPS4X, RPS5, RPS6, RPS6KA3, RPS7, RPS8, RPS9, RRBP1, RRM1, RRP1B, RSL1D1, RSU1, RTCB, RTN4, RTRAF, RUVBL1, RUVBL2, S100A6, S100A8, SAFB, SAFB2, SAP18, SART1, SBDS, SCAMP3, SCD, SCFD1, SCYL1, SCYL2, SDAD1, SDCBP, SDHA, SDHB, SEC13, SEC16A, SEC23B, SEC24A, SEC24B, SEC24C, SEC24D, SEC63, SERPINB5, SERPINB6, SERPINH1, SET, SF1, SF3A1, SF3A3, SF3B1, SF3B3, SF3B4, SF3B6, SFN, SFPQ, SFXN1, SFXN3, SH3BP4, SKIC8, SKP1, SLC16A1, SLC16A3, SLC1A5, SLC25A1, SLC25A11, SLC25A12, SLC25A13, SLC25A24, SLC25A3, SLC25A5, SLC25A6, SLC27A4, SLC2A1, SLC3A2, SLTM, SMARCA1, SMARCA2, SMARCA4, SMARCA5, SMARCAL1, SMARCB1, SMARCC1, SMARCC2, SMARCD1, SMARCD2, SMARCE1, SMC2, SMC3, SMPD4, SMU1, SNRNP200, SNRNP70, SNRPA, SNRPA1, SNRPB2, SNRPC, SNRPD1, SNRPD2, SNRPD3, SNRPE, SNW1, SNX9, SOD1, SORD, SPOUT1, SPTBN1, SPTLC1, SRI, SRM, SRP14, SRP68, SRP72, SRPK1, SRPK2, SRPRA, SRPRB, SRSF1, SRSF10, SRSF5, SRSF7, SSB, SSBP1, SSR4, SSRP1, STARD9, STAT1, STAT3, STIP1, STK38, STOM, STRAP, STRBP, STT3B, SUCLG1, SUCLG2, SUGP2, SUPT16H, SUPV3L1, SVIL, SYNCRIP, SYNM, TAF15, TALDO1, TAX1BP1, TBCD, TBK1, TBL2, TCERG1, TCP1, TECR, TEX10, TFB1M, TFB2M, TFCP2, TFIP11, TFRC, TGM2, THOC2, THOC3, THOC5, THRAP3, THY1, TIA1, TIAL1, TIMM50, TKT, TLN1, TMCO1, TMED10, TMEM165, TMEM97, TNPO1, TNPO3, TNRC6A, TNRC6B, TOMM34, TOP1, TOP2A, TOP2B, TPM4, TRAF7, TRAP1, TRIM25, TRIM26, TRIM28, TRIM56, TRIP12, TRIP13, TRMT10C, TRNAU1AP, TRUB2, TSFM, TSLIG3A, TSLIG3B, TSR1, TTC27, TUBA1B, TUBA4A, TUBB3, TUBB4A, TUBB6, TUBB8, TUBGCP2, TUBGCP3, TUBGCP4, TUFM, TXN, TXNL1, TXNL4A, TYMS, U2AF1, U2SURP, UACA, UBA1, UBA2, UBAC2, UBAP2, UBAP2L, UBE2S, UBE3C, UBTF, UBXN1, UFL1, UGDH, UGGT1, UMPS, UNC45A, UPF1, UQCRC1, UQCRC2, URB1, URB2, USO1, USP10, USP15, USP5, USP7, USP9X, UTP14A, UTP20, UTS2, VAPA, VARS1, VCL, VDAC1, VDAC2, VDAC3, VPS51, VPS52, WARS1, WDR5, WDR75, WDR77, WIPI1, XPO1, XPO5, XPO6, XPO7, XPOT, XRCC5, XRN2, XXYLT1, YARS1, YBX1, YTHDC2, YTHDF2, ZC3H11A, ZC3HAV1, ZCCHC8, ZFR, ZNF326, ZNF622
